Source: Rummagene, which extracts columns of genes from supplementary tables. Genes are given as human symbols even where the study used another organism, and not in the table's order.

Genes (330): ABCA1 ABCA12 ABCA2 ABCA3 ABCA7 ABCA8 ABCG1 ABCG5 ABCG8 ABHD5 ACACA ACACB ACAT1 ACAT2 ACOT2 ACSL1 ACSL3 ACSL4 ACSS2 ACTG1 ADAM10 ADH4 ADIPOQ ADRB2 AGO1 AGO2 AGO3 AGO4 AGPAT2 AGT AGTR1 AKT1 ALCAM ALDOC ANTXR2 ANXA13 ANXA2 ANXA5 ANXA6 APOA1 APOA2 APOA4 APOA5 APOB APOC1 APOC2 APOC3 APOC4 APOD APOE APOF ARL4C ARL8B ARV1 ATF3 ATF5 ATP13A2 ATXN2 AUP1 AVPR1A BECN1 BIN1 CARM1 CAV1 CBS CD2AP CD36 CD5L CD9 CES1 CETP CH25H CHD9 CHKA CLN3 CLU CPEB2 CREB1 CREBBP CTNNB1 CTSB CTSC CTSD CXCL16 CYP27A1 CYP46A1 CYP51A1 CYP7A1 DGAT1 DGAT2 DHCR24 DHCR7 EBP ECH1 EEPD1 EGF EHBP1 EHD1 EHD2 ELOVL2 ELOVL3 ELOVL4 ELOVL5 ELOVL6 EP300 ERLIN1 ERLIN2 ERRFI1 ETHE1 FABP5 FABP6 FADS1 FADS2 FASN FBXO6 FDFT1 FDPS FGF1 GBA1 GGPS1 GLDC GNAI1 GPAM GPAT3 GPD2 GPS2 GPX8 GRAMD1A GRAMD1B GRAMD1C GRN GSTM2 GUSB HDAC3 HELZ2 HMGCR HMGCS1 HMGCS2 HSD17B7 HTRA1 HTT IDI1 IDI2 INSIG1 INSIG2 JAG1 KDM1A KDM1B KDM3A KDM4A KPNB1 LAMP1 LAMP2 LAMTOR1 LAPTM4B LBR LDLR LDLRAP1 LGALS3 LGMN LIPA LIPE LPL LRP1 LRP6 LRP8 LSS MAL2 MAP1LC3A MAPK8 MBTPS1 MBTPS2 MED1 MGLL MKNK1 MOV10 MSMO1 MSR1 MTF1 MTOR MVD MVK MYLIP NAXE NCOA1 NCOA2 NCOA6 NCOR1 NCOR2 NFIL3 NFKB1 NFKBIA NFYA NFYB NFYC NIBAN1 NPC1 NPC2 NR0B2 NR1H2 NR1H3 NR1H4 NSDHL OSBP2 OSBPL10 OSBPL1A OSBPL2 OSBPL3 OSBPL5 OSBPL6 OSBPL7 OSBPL8 PCSK9 PCYT2 PDK2 PDK3 PDPK1 PGS1 PICALM PIK3CA PIK3R1 PIP4K2A PIP4K2B PLA2G10 PLAUR PLEKHM1 PLIN1 PLIN2 PLIN3 PLIN5 PLPP6 PLSCR1 PLTP PMVK PNPLA2 PNPLA3 PNPLA5 PNPLA8 PNRC1 PON1 PPARA PPARD PPARG PPP2CA PRKAA1 PRKACA PSAP PTCH1 PTEN PTPRC RAB10 RAB7A RAN RHEB RPS6KB1 RPTOR RUBCNL RXRA RXRB S100A11 SAR1B SC5D SCAP SCARB1 SCARB2 SCD SCP2 SEC23A SEC24A SEC24B SEC24C SEC24D SEMA3B SESN2 SHH SHLD2 SIDT1 SIRT1 SLC38A9 SMARCD3 SNX13 SOAT1 SOAT2 SOD1 SORL1 SP1 SPTLC1 SPTLC2 SQLE SREBF1 SREBF2 STAR STARD3 STARD3NL STARD4 STARD5 STX5 SULT2B1 SYP TBL1X TBL1XR1 TFE3 TFEB TGS1 TM7SF2 TMEM106B TMEM97 TNFRSF12A TNRC6A TNRC6B TNRC6C TP53INP1 TPSD1 TREM2 TREX1 TRIB3 TSC1 TSC2 TSPO TSPO2 TTC39B VDAC1 VDAC2 VLDLR VPS26A VPS35 VPS39 WSCD1 YJEFN3 ZDHHC8
Column: mmc2.xlsx-Plate1-4-Unnamed_1; mmc2.xlsx-Target_gene_list-Genes_all

Genes (29): AGT ATF3 ATP13A2 CAV1 CD14 EEF2 ERRFI1 GPAM GRAMD1A KDM1A KDM3A MKNK1 NAXE NFYA NR1H2 OR56A4 PDK3 PLK1 PON1 PPARA PPP2CA RAB7A SCARB2 SESN2 STARD3 TFEB TMEM106B TPSD1 TSPO2
Column: mmc2.xlsx-Plate1-4-Unnamed_2

Genes (30): ABCA7 ACSL1 ANXA6 APOA2 ARV1 AUP1 CD81 ELOVL4 ELOVL5 FCGR3A INSIG1 LIPA MAPK8 NCOR1 OR52A1 OR56A4 PIK3CA PLPP6 PLTP PNRC1 PPARG RAB10 RAN SC5D SEC23A SOAT2 STARD4 STX5 TNRC6A VPS35
Column: mmc2.xlsx-Plate1-4-Unnamed_3

Genes (29): ACSS2 ALDOC ANXA5 CES1 CYP27A1 DGAT1 ELOVL2 FCGR3A FGF1 HDAC3 HMGCS2 HTT MBTPS2 NFYB NPC2 NR0B2 OR56A4 PCYT2 PLAUR PLIN5 PNPLA3 PNPLA8 SCP2 SHH SHLD2 SOD1 STAR TNFRSF12A VPS26A
Column: mmc2.xlsx-Plate1-4-Unnamed_4

Genes (32): ABCA1 ABCG5 ACSL3 ADRB2 AGO4 ALCAM APOF BIN1 CBS ELOVL3 FADS2 FASN KDM4A KIF11 KPNB1 LAPTM4B NFIL3 OSBPL5 OSBPL7 PCSK9 PLA2G10 PSAP RAN RUBCNL SLC38A9 SOAT1 SP1 STARD5 SULT2B1 TP53INP1 VDAC1 VLDLR
Column: mmc2.xlsx-Plate1-4-Unnamed_5

Genes (30): ACACA AVPR1A CD5L CD9 CHD9 CTNNB1 CXCL16 ECH1 GNAI1 HELZ2 HMGCS1 LGMN MAL2 MSMO1 NCOR2 NFKB1 NFKBIA NIBAN1 NR1H4 OR5M9 OR9I1 OSBPL6 PGS1 PLEKHM1 RHEB RPS6KB1 RPTOR SEC24A TBL1X YJEFN3
Column: mmc2.xlsx-Plate1-4-Unnamed_6

Genes (32): ABCA2 ABCA8 ABCG8 ADIPOQ AKT1 APOC3 DHCR24 EEF2 FCGR3A GPD2 GRAMD1B INSIG2 KIF11 LIPE LSS MAP1LC3A MSR1 NCOA1 NR1H3 OR5M9 PDK2 PIK3R1 PLSCR1 PPARD PRKAA1 PTEN PTPRC STARD3NL TNRC6C TREX1 VDAC2 VPS39
Column: mmc2.xlsx-Plate1-4-Unnamed_7

Genes (31): ACACB AGO3 AGPAT2 APOC4 ATXN2 BECN1 CD81 CETP CHKA CTSB CTSD CYP46A1 CYP7A1 DHCR7 EGF EHBP1 FBXO6 FDFT1 HMGCR IDI1 MVK OSBP2 PMVK RXRB S100A11 SIDT1 SMARCD3 SORL1 SPTLC1 TREM2 TRIB3
Column: mmc2.xlsx-Plate1-4-Unnamed_8

Genes (30): ABCA3 AGTR1 ANTXR2 APOA4 CARM1 CD14 CD2AP CLN3 CPEB2 EEF2 EEPD1 ERLIN2 GLDC GRAMD1C JAG1 LAMP2 LRP1 LRP6 MOV10 NSDHL OSBPL10 PLIN2 PRKACA SCARB1 SPTLC2 TGS1 TSC1 TSC2 TTC39B WSCD1
Column: mmc2.xlsx-Plate1-4-Unnamed_9

Genes (30): ABHD5 ACTG1 AGO2 ANXA13 APOA5 APOC2 CD36 CH25H ERLIN1 ETHE1 FABP6 GPAT3 GUSB LAMP1 LRP8 MED1 MTF1 MVD PIP4K2B PLIN3 PNPLA5 PTCH1 RXRA SAR1B SEC24B SEC24D TBL1XR1 TM7SF2 TMEM97 TSPO
Column: mmc2.xlsx-Plate1-4-Unnamed_10

Genes (30): ABCA12 ACAT2 APOE ATF5 CD14 CTSC EHD2 ELOVL6 EP300 FABP5 GSTM2 IDI2 KIF11 LPL MBTPS1 MTOR MYLIP NCOA2 NPC1 OR52A1 OR5M9 OR9I1 OSBPL3 PICALM PIP4K2A PLK1 PNPLA2 PTPRC RAN TNRC6B
Column: mmc2.xlsx-Plate1-4-Unnamed_11

Genes (30): ABCG1 ACOT2 ADAM10 ADH4 APOD ARL8B CD81 CREBBP DGAT2 EHD1 FADS1 FDPS GBA1 GPS2 GPX8 GRN HSD17B7 KDM1B LDLRAP1 OR52A1 OR9I1 OSBPL2 PLIN1 PTPRC SCAP SCD SEMA3B SIRT1 SNX13 SREBF1
Column: mmc2.xlsx-Plate1-4-Unnamed_12

Paper: PMC11960525
